Paper: PMC12860422
Source: Rummagene, which extracts columns of genes from supplementary tables. Genes are given as human symbols even where the study used another organism, and not in the table's order.

Column: JEV2-15-e70224-s005.xlsx-Upregulated_proteins-Unnamed_1
Genes (1460): SIRT1, SCD5, ACSL3, TSFM, POR, SLC25A29, MECR, BRPF1, BCLAF1, CCDC86, BANP, LAMTOR5, METTL17, NKRF, ALYREF, PSME1, HIBCH, UBR5, NLN, MLYCD, MAPRE2, ADNP, NUP210, WRNIP1, CHD8, RBM26, SFXN1, DNAJC30, TMEM192, SQLE, PARP2, EDEM3, MRPL45, MPC2, MRPL58, NOL8, DHX34, INTS2, ATP5F1E, HCFC2, NDUFA12, UBQLN1, CHCHD2, TMSB4X, NGDN, MZB1, TMTC3, NUP155, IDI1, POGZ, LSM8, RAB6C, FUBP3, RCN2, STX7, H6PD, SUCLA2, USP36, ATP6V1F, MRPL15, MDH1, PHF14, ACOX1, NOC2L, PNPT1, TIMM9, TRABD, ZNF326, DNAJB12, MRPL16, LPGAT1, MMAB, SPTLC2, TASOR, ILF3, SSBP1, CRNKL1, SKA3, TROAP, GTF2H4, MARS2, RIF1, ITPR3, PRDX3, PISD, MRPS25, CDC45, CCDC51, SMARCB1, TOMM22, NIPSNAP3A, MRPL33, RMP64, PPIF, BRD4, PGS1, CLPTM1L, PRPF38A, PRPF39, NSUN3, ALDH18A1, NDUFA11, DIDO1, CDK5RAP2, RETREG2, AASS, STT3A, GLRX5, SRI, DNAJA2, KTI12, ECI2, MRPL1, INTS14, MYDGF, HELLS, STX8, SMIM12, MRPL21, FASTKD3, DSCC1, PATZ1, BCKDHB, ALG1, ACADM, RBM15B, PRORP, CAMLG, PHKG2, NXF1, MTRF1, RTN4IP1, ERCC3, DHTKD1, NFS1, MACO1, SNIP1, DPY30, XRCC6, RBM28, EMC2, FBLN2, ABCD1, GPATCH4, WTAP, DECR1, ATP5F1C, RING1, NDC1, MRPL48, GSTO1, HK2, DDX31, FAM162A, SUCLG2, ENPP4, ADAR, ITPR2, POLG, ISOC2, PAPOLG, ITM2B, DOHH, POC5, MCCC1, RAB27B, NEDD4L, PARP16, CEP63, IER3IP1, PDK3, MRPS7, TAP1, SMARCAD1, TRIM27, PC, MESD, MRPS18A, HSD17B12, DFFB, ADA, PARL, NUP205, ACAA1, TTC33, SPICE1, LPCAT4, PTGR3, LRRC59, VKORC1L1, ECHDC1, TET1, GLOD4, ASAH1, MCAT, KDM4A, ELAC2, COQ5, GNPAT, EARS2, VAPA, HTRA2, ACSL1, L2HGDH, SENP1, IDH3B, OSTM1, RAB33B, KIF22, ZCCHC8, SDF2, LAIR1, KRR1, YME1L1, STIM1, PRDX5, SLC38A1, RFC2, CDK2AP1, NDUFA8, XAB2, TXNDC17, SELENOF, MTF2, NSDHL, PTCD3, NAXD, NDUFB11, MYBBP1A, IGLL1, CPT1A, KGD4, HNRNPA3, SSR1, PMPCA, NUCKS1, NDUFA7, DHRS7B, RB1, AURKA, NUCLEOLIN, GLE1, TYSND1, AK2, PGRMC2, ERLEC1, SDR39U1, SARS2, RNASEH1, DCPH1, BPTF, CD3G, CHD4, BRI3BP, KPNA1, DDRGK1, DPM1, BMS1, MAIP1, WBP11, MPHOSPH8, TOR1AIP2, CLGN, GTPBP3, FADS2, RBM4B, CENPB, SCAMP1, CDCA8, TMEM14C, RNF40, CEP192, GGCT, ENOPH1, AHCTF1, RCL1, MYEF2, ATP6V0C, SYMPK, ECSIT, TUFM, QRICH1, SCPEP1, COA7, PREB, CCAR1, QKI, NCEH1, ANP32E, RDH13, MTFMT, CISD2, RCE1, CHEK2, HARS2, NUP88, CPVL, SLC25A4, ATP5MF-PTCD1, STMN1, ACBD3, ABCB8, SNRPC, ATP5PF, DDOST, TXNDC12, MTDH, PIAS1, GLB1, ELF1, TOPBP1, YIPF4, PBRM1, DPAGT1, CTDP1, COQ9, NT5C3A, PYCR2, MTHFD2, TSLIG3B, DTYMK, COQ6, GFM1, COX11, PSAT1, NELFA, MTFP1, TOX4, CHD1L, CD99, POGLUT2, PNP, STT3B, PARN, MRPL41, NCAPD2, BCKDHA, PWP2, TMPPE, FUCA1, DCP1A, DNAJC10, NUDT8, OGDH, PIGS, PDK1, NDUFAF1, TBL3, BCAT2, ATP6AP2, CRTAP, GSTM3, SLC25A22, EIF3G, PNN, TERF2IP, TAPBP, NUP98, IBA57, RHOT1, PRKCSH, EMSY, EMC9, STARD3NL, TOMM5, DCAF13, GXYLT1, ALG8, GTF3C3, SH3BGRL3, SLC30A7, TBP, APOOL, NDUFS3, ACOT13, MEPCE, HNRNPC, MRPL18, ETV6, UFSP2, DDX5, EBP, PMPCB, ALDH6A1, SLC41A3, SDF2L1, CNST, NDUFAF2, GRSF1, ENSA, ME2, HMGCL, TMX2, NUMA1, MANF, CS, ERCC2, NDUFS8, NUP35, ABHD10, SOAT1, UHRF1, IMP3, ABCD3, INTS11, CYB5R3, DLAT, DMAC2L, STRBP, LAMTOR3, GBA1, UQCRB, EMC10, POU2F1, ACAA2, FASTKD1, SLC35F2, NUFIP2, NCAPG2, TMX4, AKAP17A, PTER, SNRNP48, C1QBP, SLC7A11, PDPR, ZNF638, KNL1, STK17B, HPF1, PXMP4, SLC25A3, SDHB, LMAN2, RUNX1, SLC75A1, FMC1, MRPL24, UBQLN2, YARS2, RRS1, VWA8, GATAD2A, B4GAT1, MAPRE1, UBAP2L, ACOX3, ACSF2, SP100, PCCA, CHTF18, DNAJB11, ABCB7, TRAM1, IMPA1, SLC25A1, TIMM10, FAM241B, GTF3C5, SERINC3, DLST, DDX51, NOL10, BLM, RRP7A, ATP13A1, LAMP2, TMEM214, NADK2, CHD3, TIMM50, BARD1, ZC3HC1, USP34, NAAA, KRTCAP2, SLC38A2, SERPINH1, SCCPDH, PCYOX1L, CDIPT, HACD1, TCOF1, COQ8A, GLS, NAXE, TCF12, C19orf25, TMEM222, RHOT2, WWOX, NCBP1, AK6, IVD, BIRC5, VLDLR, PPP1R10, TIMM17B, HDHD3, ACO2, QPRT, SREK1, BLOC1S4, POLE, DNTTIP2, ERLIN2, NIPBL, ELMOD2, EP400, ESYT2, SCD, PPT1, CRYZ, RCN1, HADHA, MRPL40, LDHA, SURF1, TXNDC9, HNRNPF, HEXA, TMEM230, SUCLG1, MFF, MRPL49, P3H1, CCDC90B, SRRM1, NLRX1, SLC25A13, OXCT1, CISD1, ALG12, ORC2, GTF2H3, CWC22, GK, ECT2, PGM3, GCSH, CACUL1, RTN3, NUDT1, TIMM21, DNAJC3, PCF11, PGRMC1, TIMELESS, NARS2, YWHAB, NDUFAF5, ZNF592, MDN1, LPCAT1, STK4, GUSB, SEL1L, SMARCA5, TPD52L2, UBXN4, MRPS21, ATAD3A, TRNAU1AP, PLPP1, ZC3H11A, ARL8B, MAU2, IK, NOM1, GPAT4, HIBADH, ZC3H14, OS9, HNRNPL, PRCP, TMEM33, PTPMT1, LACTB, IMMT, TM7SF3, SMCHD1, ACBD5, GBE1, PDCD11, NRF1, INTS10, CNPY2, BNIP2, TFDP2, TMEM11, RNF20, TFAM, PEX12, ATPAF2, STX12, ACAD10, ETFDH, URB2, RAD54L2, LDLR, TMCO1, SARNP, ACOT8, GPKOW, SLIRP, CNIH4, YIPF3, VMA21, FKBP2, ATP5PD, HMCES, GLTP, RRP12, DHRSX, COX6C, MRPL4, ECHS1, LMAN1, TDRKH, SLC25A6, LRPPRC, ERP44, HSPA9, UVSSA, GNL3, YWHAZ, GTPBP10, RTN4, SAMM50, ADA2, MTHFD1L, LRWD1, NME4, FOXK1, NCOR2, FNDC3A, RETREG3, C2CD2L, HARS1, GTF2B, TRAF3IP3, STX17, ATP5MF, MICOS13, FAS, SEC63, MRPL47, ADAT1, ERO1A, TIMM8A, ULBP2, FARS2, CD3E, SLC25A24, PDSS2, TACO1, MRPS10, CTDSPL2, NDUFA10, BRAT1, RSL1D1, HACD3, DARS2, MRPS9, TMEM109, MRPL3, UTP20, UPF3B, UTP6, SGPL1, CEBPZ, ZMYM2, GTF2H2C_2, GOSR1, PNPLA6, INTS4, CREB1, SCO2, TRAP1, ISCA2, CHI3L2, PSMB2, HAGH, RFC3, MRE11, RPUSD4, NOA1, GINS3, DPP3, RHCE, YIPF5, ABHD16A, TAP2, SUN1, GTF3C6, FDFT1, GANAB, RFC5, ZMYM1, CAPRIN1, OCIAD1, DERL2, UBXN7, MBD4, TMEM65, VMA22, BTAF1, PPOX, CSTF3, FKBP8, TIMM44, NOSIP, ABCB6, TAMM41, C5orf15, RBM12B, PDIA5, ATAD3B, UQCC2, TP53BP1, CDK13, NT5DC2, NDUFS2, CHLSN, ARHGAP19, ARID3A, PHC2, SKP2, PPT2, MYCBP, WHR1, CANX, PECR, WDR12, ALG2, CLK1, DOLPP1, CYBC1, LCLAT1, FIP1L1, TOMM6, SACM1L, PLGRKT, MMUT, FAM53C, ABAT, FDXR, HLA-B, ORC3, ALDH3A2, CERS2, DCAKD, HLTF, MRPL12, RPN2, VDAC1, DNAJA3, MGME1, PDIA6, H1-1, NOP9, HSPE1, SCFD1, NUP85, PEX14, NDUFS5, ATP5IF1, PTRH2, ISCU, SLC25A5, ATP5ME, MRPS30, CHCHD6, SON, DAP3, ACAT1, ETFA, GSTZ1, ACAD9, USF1, RSAD1, DHX38, KIF2C, WAPL, CKAP2, TMEM245, RANBP6, ARID2, RPS6KA5, ATP5MG, SLC25A17, PLBD2, TAPT1, UQCR10, C8orf82, RRBP1, TMED10, RAB2A, LEMD3, CDC7, PRPF6, GALNT1, DGLUCY, SUN2, ECH1, VDAC3, ATRAID, UBE2N, NUCB2, RFT1, ATP5PB, ORC6, SDHA, PLD3, PEF1, DIABLO, ENTHD1, SFXN2, PIGT, TMEM259, NUP107, PCCB, TPR, RABL3, PTBP1, KIFC1, SIVA1, HSDL2, ALDH4A1, PHF20, CACNG6, CENPQ, COMT, RAB11B, AGK, MIX23, SLC29A1, DDX52, ATP5PO, MPDU1, DERPC, SAFB, NDUFB5, GDE1, UHRF2, NUP93, ADPGK, ALKBH1, COQ3, NFYC, RBM14, MRPS31, PCYOX1, ATAD2, ABCB10, GTPBP4, RNGTT, CEPT1, ALOX5AP, TMPO, SUPT6H, SENP3, TIMM13, ASF1B, TMLHE, SMPD4, MRPL9, MINPP1, SAP18, HSD17B7, FKBP11, LYRM4, SUMF2, ACAD8, LSS, STXBP4, RUSF1, TEX10, DDX49, CLCN6, SRRM2, TARDBP, NRM, ERH, MRPL57, BET1, TOM1, EMC1, TMED8, POGLUT1, POLA2, USP48, PTRH1, TMEM70, CLN3, HYOU1, TFB2M, L3MBTL3, ATP6AP1, C1orf174, SAP30BP, MREG, ATP6V0D1, AGPS, DNMT3A, OSTC, MPC1, PIGU, SYPL1, PDHX, MRPL19, TPM1, PDHB, ANP32A, EPHX1, MRPL17, WRN, PRKDC, FOXRED1, PPIB, RRM2, PAM16, NDUFV1, TRMT10C, MRPS26, ESF1, MCUR1, ELAVL1, COX7A2, SFXN3, DDX54, MTIF2, FTSJ3, PPA2, CBR4, EMC7, STIM2, CHD2, TUT1, CTSC, NDUFB3, MRPS22, PAXIP1, TECR, SELENOO, MSI2, XRCC5, CALU, NDUFV2, PDIA3, SF1, DDX56, MAP4, SIRAL2, NT5DC3, DDX24, ACSL5, ALG6, RRP15, DHRS7, NCAPG, TMEM201, SLC30A9, SMS, MFAP1, SART1, GHITM, TMEM97, AIFM1, JAGN1, POLA1, GOLGA2, RBM33, SH3BGRL, GPHRB, MMAA, BID, GATB, ZC3H13, SCARB2, COXFA4, SURF4, EMC4, NDUFA13, DERL1, TCTN3, ACSL6, GALNS, MOSPD2, ATAD2B, GATC, NDUFB4, HAX1, GUF1, SELENOI, ARL2BP, B3GAT3, PEX13, TGFB1, PUS1, TXNDC5, CUTA, CSTB, MCU, RPS6KB2, PYCR1, HMBOX1, SF3A1, NASP, PHF8, UQCC6, SUDS3, PNKP, LEMD2, ERG28, LIN54, ACSF3, RBMX, MRPL43, UFM1, TMX1, CNDP2, SMPD2, SEC11A, MRPL46, MOGS, FH, SFSWAP, COQ8B, UGGT1, TWNK, USE1, DNTTIP1, CDS2, NNT, ANKLE2, ERAP1, LMNB1, FKBP7, PIGK, DDX39A, CDKN2AIP, VARS2, HNRNPU, LTA4H, CLPTM1, DNAJC11, PDIA4, RBBP9, BSCL2, QRSL1, WDR46, TTK, EYA3, ALDH5A1, SAMD1, SCP2, PRP4K, NDUFB1, ZNF24, IFITM3, HSD17B4, INTS1, NDUFA6, IFI16, ORC4, TCERG1, NDUFAB1, LGALS3BP, TALDO1, ORMDL2, HDGF, SCAP, BDH1, INPP5K, ANXA5, CCNB2, MRPL23, NDUFAF4, UNC93B1, SCYL3, USP3, INTS6, IRAK4, POFUT1, SLFN11, FUS, HEATR1, TBL2, SRPRB, SMDT1, BPHL, EXOG, ALG10, GLA, NCBP3, CREG1, MIPEP, TPP1, SMIM20, SLC16A7, OAT, MDC1, AARS2, POLD3, MRM3, CENPV, CENPF, ZMYM3, METTL16, KANSL3, SEC22B, METTL9, SLC25A12, ACADSB, DGUOK, ERGIC1, MLEC, TFIP11, NIPSNAP1, HSD17B11, CYP20A1, FKBP1A, ATP2A3, ETHE1, FANCI, PSMB8, URB1, RBM15, FAR1, MAD1L1, ARID1A, UBAC2, ARMC5, MRPS2, AKAP8L, WARS2, AK3, PIGO, IDH2, PRAF2, GTF2I, TMEM41A, OCIAD2, NCLN, TRUB1, OXSM, LIG3, ORC5, DLD, DPM3, RARS2, MIA3, CDC73, PSMB7, MED25, YIF1B, MAD2L1, PCM1, HEMK2, RIOX1, CTSB, HSF1, MRPL44, SPINT2, CD3D, EMD, SLC25A25, AGPAT5, CCAR2, GGH, ATP5F1D, NSFL1C, MTCH1, HK1, GLUD1, TRMT1L, BAZ2A, NSUN5, TIMM29, XRCC1, ITPR1, FUBP1, GIMAP1, KIF11, POLRMT, ICMT, MRPS28, TPI1, ATP2A2, MRPL11, FAF1, ERGIC3, ARL6IP5, SYVN1, APMAP, CRELD2, ZNF512, CIRBP, IARS2, SPTLC1, GABPB1, CYRIB, DAXX, COPE, DDX10, MRPS5, FADS1, RMND1, SUMO1, PSMA5, GTF2E2, CLP1, HMOX2, NDUFAF3, UQCRQ, SMARCAL1, SMARCA4, PITRM1, BCL2L13, HNRNPH2, KDM2B, CLCN7, PDP1, PSAP, SMARCC2, PEX3, TMEM43, GOSR2, SNX14, ACSS1, HDHD5, CPSF4, GRWD1, LAMTOR2, SCFD2, POLD1, NDUFA2, SRD5A3, LNPK, CMTM6, HACL2, RFC1, RRP1, ESYT1, ZFR, VDAC2, RPL7L1, PEX11B, KANSL2, ETFB, MCCC2, ACADS, ITM2A, SSR4, ANP32B, THAP11, MTX1, PAXBP1, NOP14, HNRNPA0, DHX37, UTP14A, DBT, DIS3, BORCS5, HINT2, FAM177A1, ERLIN1, UFL1, POLE2, XPNPEP3, SUPV3L1, MIA2, NOMO2, ERAP2, PIAS4, HIRA, CDCA7L, APOO, ALG11, MRPL22, HM13, SLC25A11, PRRC1, HSPA5, FECH, CAT, CXorf38, POLDIP2, PCK2, ARSA, NUBPL, SELENOT, MRPL38, IRF2BP1, HADH, FDPS, DDX11, NELFCD, RFX1, HSD17B8, HPCAL1, GTSE1, TREX1, MRPL39, RAD23B, OPA3, TMED5, PTTG1IP, NDUFB6, CHCHD3, CLK3, NDUFS7, GTF2H1, RER1, ACADVL, C11orf98, ATL2, PI16, MEN1, NDUFS6, PCNT, TKT, ZAP70, LPCAT3, COX7A2L, CHP1, MASTL, PCNP, EXOSC10, CD1B, SLC35E1, CLPX, EXD2, IDH3A, COIL, FBXO28, DHODH, DHRS4, NUP214, BAZ1A, SIKE1, OXA1L, TMED7, OGFR, MPHOSPH10, NCAPD3, MRPL13, ERP29, HCCS, SHMT2, CGGBP1, GSTK1, DCUN1D5, NSUN2, NDUFA9, RBM42, NDUFB9, RHBDD2, FASTKD2, LNPEP, PHB2, H1-5, PEX16, PGAM5, SLC35A4, CTSG, MRPS34, ARMCX3, TMEM147, BCL2L1, LSM14B, IFI30, DGCR8, ATP5F1B, RPUSD3, CALR, TARS2, MFN2, NUP160, EMC6, CHAF1A, MTCH2, AKAP8, TMEM126A, EPDR1, ATAD1, STK39, ATP23, ATL3, SART3, HSPA13, MCM10, ALG5, AP1B1, TCF7L2, HADHB, THEMIS, TRIT1, PES1, ORMDL3, SLC25A20, HSDL1, RSRC2, MRPS35, PEBP1, PPHLN1, CYB5B, PRDX4, LIPA, SDHC, REEP5, SPRYD4, TMEM209, SLC25A10, LRPAP1, RDH11, DDX28, GPR180, CCDC47, TAF6L, MCRS1, POLDIP3, MRPL10, BCL2L11, CPT2, ASPH, CBX8, HNRNPM, PRXL2A, PCBD2, SEC61A1, CTDNEP1, MRPS15, TMEM68, SOD2, SKA1, ATG9A, PUM3, TOMM40, CD82, DHCR24, SKA2, CYB561D2, NCOA5, CBX1, OSBPL8, CDK5RAP3, RRP8, GAA, MGST3, NUP153, KDSR, COX15, PPIE, SIGMAR1, SEC11C, RDH14, NOL9

Column: JEV2-15-e70224-s005.xlsx-Downregulated_proteins-Unnamed_1
Genes (869): SH3RF1, ASPSCR1, RFTN1, PLCG1, PDLIM5, GIMAP4, C10orf88, PRPS1, GIPC1, JAK1, GMIP, CASP6, PFKL, MTMR6, SRC, MLKL, EHD4, NCKAP1L, CD1A, COPZ1, CSNK1G1, WRAP53, CNP, TRMT6, HAUS8, RASAL3, CCNY, H3C10, DPH2, EPN1, CD70, TIGAR, ASAP2, ANXA1, LIMA1, BTF3, MAGI1, REL, ERBIN, RPS24, FCHSD2, LRRC57, EPB41L5, SLC5A6, LRRC28, MOCS3, DAB2IP, GNAZ, H2AC6, DENR, CCT4, STAT2, DNAJC13, PSMD14, PYGB, PARG, FLII, ARHGAP17, AP2A1, PLCL2, KIF14, TYW1, TLN1, PREPL, DNPEP, PHLPP2, PIN1, MINDY1, SRSF7, STXBP2, ARMH3, USP10, IARS1, RSPRY1, CHORDC1, HYCC1, EHD1, ABI3, ELP3, ZHX2, BMX, ZNF830, ZWILCH, SMYD5, VPS29, WDFY1, GFOD2, AKAP13, UBE3A, IFRD1, SASH3, HLCS, CNN2, SAA4, EIF5B, MTMR1, CTNNA1, FRMD8, PLXNA1, MTM1, TRADD, CCT5, DNAJC21, H3C13, CPS1, LCK, PRKAG1, UBE3B, CNOT6, PKN1, ACTR1A, ADSL, NFKB2, CLIC1, RPS23, ATIC, EMB, LRSAM1, KLC1, PSMD9, SV2C, GRK2, APIP, CCDC91, CAPZA1, ARHGAP15, EXOSC3, BUD23, HDHD2, ARPC2, DGKZ, AVEN, TLN2, CD1C, ASAP1, GPX4, RPL22, DDAH2, DENND3, SHMT1, PRMT3, PRKAB1, ANKMY2, CD44, FAM120A, ITGA5, CASP3, ELP1, KLC4, ZNRF2, CEP41, SCLY, TRIM66, EEF1E1, CSRP1, BBS2, VBP1, WDR73, ANTXR1, CSNK1A1, FARSA, MVB12A, MYL4, RHOC, MOCS2, RAC1, ATP2B4, PNPO, PPP1R9B, SRGAP2, PRKAR1B, SIPA1, SEPTIN9, SNX9, NAA35, POP4, PSMC2, USP9X, POP7, PSMD3, USP39, SRPK1, G6PD, ITGA2, C1orf198, NHP2, STXBP5, DHX29, FYB1, PSMD1, SLC16A1, STXBP3, ARFIP2, ABCE1, RASA3, FN3KRP, PLP1, SNRNP200, MRTFB, SCAI, NPM1, TULP3, NR2C2AP, RPL32, ACTR2, IQSEC1, UTRN, ACTN1, PPIA, GSN, ALDH16A1, VPS26B, ARHGAP30, DNAJC2, METTL5, PPP6R2, CAPN5, KSR1, PRPSAP1, EIF3A, PSMD7, CHM, MSTO1, GMFG, RPL10, PHLDB3, ZPR1, CCT3, DHX15, NDRG2, PHAX, SLC39A10, STRADA, DCLRE1A, TCAF1, RPL26, UNC13B, PRKCI, THADA, RPSA, H2AZ1, KRAS, SEPSECS, RPS11, WNK1, PTPRF, GARS1, UROS, MAZ, TBC1D13, TRIM26, PRC1, TRAPPC8, FAM234A, TBCD, TRIM56, ABI2, CDK17, WDR26, RLIG1, PANK2, RAP1GAP, KIF1B, DNM1, AP2A2, MRPL52, ABCC4, ADD3, VARS1, RGS12, CDAN1, RPIA, SH3TC1, CYFIP1, DDHD2, SET, BBS7, DEPDC1B, RUVBL1, PKN2, NDRG1, PARD3, PDPK1, TRPC4AP, ARHGAP27, NAA80, RPL24, DIAPH2, AARSD1, BLOC1S3, CHMP4A, NMT2, MIGA1, RPL34, FBXL18, PIK3CA, UBE2F, MAN1A2, MTMR10, RAP2C, KCTD9, INPP4A, PPCDC, NDUFA1, KIFAP3, SLC4A7, RAPH1, SERPINC1, DIS3L2, SPAST, SNTB2, GNB2, POLR3B, DIAPH1, PTPN11, GTPBP1, ZYX, CCT6A, KIRREL1, CORO1B, A2M, SRSF1, SLC16A10, TUSC2, BDH2, GYS1, F5, PROSER1, UPRT, SNTB1, MAEA, ITGAV, RALGAPA2, RGS19, HIF1AN, ITIH2, MYO1D, FIBP, PLS3, VPS26A, DNAJC7, USP16, ACBD6, LRRFIP2, ABI1, USP24, KATNBL1, ACOT7, DHX57, TAOK3, PPFIA1, APOM, RABEPK, NF2, MAPKAP1, BBS9, AGO2, LIX1L, ANXA2, ZC3H7A, TMOD3, CTCF, ECPAS, LARS1, PAN2, TRPV2, NAGK, UBA5, STRAP, RRAS2, TTYH3, EIF2B4, AHCYL1, VPS52, JAK3, POP5, APC, NDRG3, S100A11, PA2G4, PPP2R2A, DTNB, UBAC1, CNKSR3, PLS1, NF1, MT1X, FAM3A, CIAPIN1, CSNK2A3, DRG2, GMFB, EHBP1L1, MARK3, CCM2, AMBP, EXOC4, CASKIN2, CSNK1G2, EXOSC5, RAC3, PDZD11, ARHGEF18, SSNA1, HECTD1, RNF123, PDCD2L, WDR20, ATP11C, NDE1, LRRC1, DBNL, THBS1, PLEKHG4, DENND4B, SNRPF, CLUH, RECK, DNM3, CDK4, GRK5, FMNL1, HTT, ESD, ACTN4, ARIH2, LGALS9, TRAPPC11, UBR4, HM13, CCT7, TRAF4, USP6NL, TF, RHBDF2, EIF3J, MED21, STUB1, PSMG2, ORAI1, EIF3CL, EPB41L2, SBF1, UBASH3B, LIN7C, TRIO, BOLA2B, MICALL1, LASP1, ACTA2, KLC2, XTBD1, PRKCH, NAA16, EPHB2, ARVCF, DCUN1D3, DCTN3, APOE, RRN3, CHIC2, GNA15, PPP3CC, EIF2B3, RAPGEF2, SETD3, STIP1, JOSD1, IGF1R, HEATR5B, EXOC1, RAB5B, SH2D1A, UBXN6, NOTCH2, FBXW2, ARHGAP35, ARHGAP5, RGS3, IFIT5, FBXW9, TWF2, MAP4K4, COMMD6, ACTBL2, PPP3R1, PLEKHA7, TTC8, HSP90AB1, CCNYL1, TIPRL, AFG2B, EXOC7, GZF1, TRAPPC6B, F8A3, CNNM4, CBS, PI4KB, MYO1G, SLC39A6, ARHGAP9, GSPT1, ITGB3, PDLIM2, HDAC4, SAC3D1, TANC1, PRXL2B, CORO1C, DEF6, APPL1, ATG5, GNE, RFK, DOP1B, PTPRCAP, ZFYVE21, C12orf75, NRBP1, PTPRE, GLIPR2, ATG7, ITGB1, CORO1A, SRGAP3, DIP2A, TSR3, SWAP70, PPP1R12A, TTC7A, NAA50, PI4KA, KHNYN, PPFIA3, ARHGAP32, DAAM1, FERMT2, RICTOR, LPP, STK11, GNA13, SHKBP1, RRM1, ACTR3, PALLD, ACTA1, PRPSAP2, UBTD2, PFDN1, LRCH3, IFRD2, MARK2, GBP2, BTN2A1, F10, PIP5K1A, EIF5, IQGAP1, GGT1, SHPK, DNM2, MTMR9, EPRS1, LIMS1, EIF3H, LLGL1, PITPNC1, TYK2, GMDS, NAA15, ZYG11B, PIP4K2A, SF3B5, METTL1, ROCK1, PRSS1, RIOK1, SEPTIN6, ABL1, PSMD12, RIPOR2, RNF141, SRGAP1, FRYL, SNX8, TK1, LIMD2, MTRR, ZC3H15, DOCK10, CACYBP, KIF21A, CYB5R4, C2CD5, AMOTL1, FOXRED2, ACTG1, SRXN1, PPM1B, XRN1, EIF3L, PAAF1, HP, PAFAH1B1, TCP1, TAB2, ARMC8, DERA, IGSF8, PARVA, RPL5, TRAF5, HABP2, RAB35, ATE1, DDX19A, DOCK11, RPP40, USP38, HINT3, ARL3, SLC39A8, PRPF38B, ADD1, TRAF6, DPP9, GID4, DSTN, H2AC20, EXOC8, PCYT2, ADGRE2, APOC2, GSPT2, ZC3H7B, RPL17, SLC12A4, TRAPPC4, EIF3I, TOE1, SNRNP70, CSNK1G3, KLHDC4, ABCF1, DPYSL2, CNBP, RALGAPA1, RPL8, ANGPTL4, PFKP, IMPDH1, MEAK7, TTC7B, AMPD2, RIPK2, KCTD10, LDB1, PYGL, SLA, MAP3K7, WASF1, ARL6IP1, RCSD1, IGSF3, SLC19A1, E2F4, RARS1, PARVG, SEPTIN7, TRIM38, PSMD8, PSMC6, SCAF1, DNAAF10, EPB41, ZFAND1, RASSF5, RPP25L, SRPK2, RDX, SLC4A4, GID8, CMPK1, CORO2A, RPL7A, UMOD, SNRPD1, SLK, ANXA3, OSTF1, GAS7, DCTN4, CUL9, CIT, TRMT10A, ARPC3, PKP4, RAP2A, PPAT, UPF2, RPS15A, ZBTB43, RPL12, PTPRK, BLTP2, WDR77, SLC12A7, YES1, NHERF1, STX2, IFT27, ARL15, DKC1, RANBP10, ITGA1, RPS3A, EFL1, GNAS, KCNAB2, DLGAP4, WDR48, IMPDH2, TECPR2, PKM, PWP1, DOCK7, RBM17, PYCR3, ADK, TXLNA, NAA38, FERMT3, DHX16, CCT2, TRAPPC9, BRK1, PNMA2, TUBB1, EVL, RAB22A, SNAPIN, RPL3, DDB2, VASP, MPP1, METTL26, GNAI3, RAB3IP, NINJ1, C9, ARHGEF11, KNTC1, SCRIB, PTP4A1, HRAS, TSG101, VTN, ZNF771, PTPRA, PAICS, PSMD11, OLA1, ACLY, CLIC4, AGL, UNC119B, TRAPPC10, USP14, MTMR2, MYL6, DARS1, PARVB, BTF3L4, ISG20L2, DUS2, GOLGA7, ARPC5, WDFY3, CEP97, BLOC1S5, TANC2, EIF3D, PIP4K2B, GAS2, VPS36, PPP2R5A, CORO7-PAM16, PTPN6, AP2M1, TWF1, ZC3HAV1L, DMXL1, IL16, TRAPPC13, ARPC1A, CYFIP2, HBA1, CSNK2A2, ICAM3, EIF2S2, NADSYN1, AGO1, RIT1, F13A1, ENTR1, MACROH2A1, UBA1, COMMD5, INPP5A, USP8, CMIP, PPFIBP1, SARS1, SRSF5, PRKAA1, GNPNAT1, SNAP23, SERPINA10, MKLN1, CC2D1B, PPP5C, SMG1, BZW2, NOP10, PRPS2, EAPP, RPS18, GNAI2, CCDC61, LCMT2, PSMG4, PLPBP, MOV10, NCKAP1, RPS15, TECPR1, EFHD1, TRPM7, DHX36, MTSS2, DUSP3, OPN3, EEA1, ELP4, ACVR1, POLR3A, MYO1B, EFHD2, APOBEC3C, ANAPC10, PDXK, RACGAP1, CCDC93, CLIC5, NPM3, SMYD2, BECN1, NFATC3, DIP2B, TMOD2, TBC1D10A, BCL2L12, GNAQ, USP18, UCKL1, ALDH2, FBXL8, SIRT2
